Source: Rummagene, which extracts columns of genes from supplementary tables. Genes are given as human symbols even where the study used another organism, and not in the table's order.

Genes (19): ALDH4A1, C1QBP, CALM3, CAPRIN1, CHKA, CSTB, DDX27, EEF1D, FUBP1, HNRNPA3, HNRNPC, LMNA, NCAPG, PKLR, RAD50, RALY, SPTAN1, SRRT, SRSF1
Column: ao5c11412_si_001.pdf-1-Gene_name

Paper: PMC13737964
